Source: Rummagene, which extracts columns of genes from supplementary tables. Genes are given as human symbols even where the study used another organism, and not in the table's order.

Genes (20): B2M HSPA1A IFNAR1 IFNGR1 IFNGR2 IKBKE IL10 IRF3 IRF7 IRF9 LIFR MYD88 PPARG SOCS3 STAT1 STAT2 TBK1 TLR4 TLR9 TOLLIP
Column: 1471-2164-8-215-S7.doc-0-Gene_Symbol
Caption: Express Software v2.0 (Applied Biosystems, Foster City, CA) and PRIMER3 algorithm in Biology WorkBench [6**7**]  Additional file 7Sequences for qRT-PCR primers. Table lists the porcine-gene-specific primers used for qRT-PCR analysis  Click here for file

Genes (8): B2M IFNAR1 IFNGR1 IRF7 LIFR STAT1 STAT2 TOLLIP
Column: 1471-2164-8-215.nxml--Gene_symbol
Caption: eight genes (pan SLA I (primers do not distinguish SLA Ia and Ib transcripts), B**2**  Comparison of expression patterns (fold change) observed with microarray versus qRT-PCR analysisNFκBIATOLLIPIRF7IFNAR1IFNGR1LIFRSTAT1STAT2pan SLA IB2M

Paper: PMC1949829
